Paper: PMC9640568
Gene lists read by software from the paper's tables and supplementary files (Rummagene). Names were converted to human gene symbols, whatever the organism studied; row order is not kept.

Column: 41598_2022_Article_22036.nxml--Gene-Approved
Caption: Whole-exome sequence analysis was performed for **1**  Candidate Genes. Several were published previously through gene matchingAATKAP1G2CAMSAP1CCDC9BCNTROBDNAH14DNAJB4DRG1DTNBP1EDRF1EEF1DEXOC8EXOSC4FARSBFBXO22FILIP1INPP4AP2RX7PRDM13PTRHD1SCN10A; CDC42BPBSCYL2SMG8SUPV3L1TACC2THUMPD1XPR1ZFYVE28
Genes (27): AP1G2, PRDM13, FARSB, PTRHD1, FILIP1, CCDC9B, EXOC8, SUPV3L1, THUMPD1, ZFYVE28, TACC2, CAMSAP1, DTNBP1, EDRF1, SMG8, SCYL2, LMTK1, EEF1D, DRG1, DNAJB4, P2RX7, XPR1, CNTROB, FBXO22, INPP4A, EXOSC4, DNAH14

Column: 41598_2022_22036_MOESM2_ESM.xlsx-Table1-Unnamed_4
Caption: seizures, brain malformations, microcephaly, facial dysmorphism, and other systemic manifestations (Table 1 and Supplementary **SUPP_Table1**)  Supplementary Information 2
Genes (60): NKX6-2, ATP8A2, GNPTG, FGD1, NIPBL, NLGN3, PLA2G6, AP3D1, NCAPG2, FRMD4A, KCNQ2, ERCC6, SKIC3, SERAC1, PCYT2, SHROOM4, DEAF1, WWOX, SLC6A8, CPLANE1, LRP4, IDS, GPT2, MCM3AP, EXOSC2, ASNS, UGP2, NEUROD2, WDR45, LINS1, MBOAT7, USH1C, POU1F1, UFC1, TCF4, TRMT1, STAC3, KCNH1, GLRA1, COL13A1, FLVCR2, PLP1, SLC25A1, PGAP3, AARS1, ACBD5, MINPP1, ATP1A3, PRKDC, JAM3, RXYLT1, PYCR2, PLCB4, CARS1, WDR81, CCDC88A, PTPN23, DSTYK, APTX, UGDH
